Source: Rummagene, which extracts columns of genes from supplementary tables. Genes are given as human symbols even where the study used another organism, and not in the table's order.

Genes (6): CASP1 ZNF428 TCF3 PELI1 MLKL PTGS2
Column: medi-103-e37837.nxml-Table_2-Gene_name

Paper: PMC11062652
